Source: Rummagene, which extracts columns of genes from supplementary tables. Genes are given as human symbols even where the study used another organism, and not in the table's order.

Genes (9): ATM, CDH1, CDKN1A, FGF2, IDH2, MAP3K1, MAP3K6, POLD1, SCRIB
Column: EMMM-12-e11908-s004.docx-0-Gene_Name
Caption: Furthermore, the CTC‐ITB‐01 line carries a “private” variant in the CDH1 gene (c.1204G>A; p.D402N, **Table EV2**)  Table EV2  Click here for additional data file

Genes (211): ACVR1B, AKT1, AKT2, AKT3, ALDH1A1, APC, ATM, ATR, AXL, BAP1, BARD1, BCAR1, BCAR3, BCL2, BMI1, BMP7, BMPR1A, BRAF, BRCA1, BRCA2, BRIP1, CAV1, CBFB, CCL2, CCL5, CCN2, CCND1, CD24, CD274, CD44, CD47, CDH1, CDH2, CDK4, CDK6, CDKN1A, CDKN1B, CDKN2A, CEACAM5, CFTR, CHEK1, CHEK2, CR1, CREBBP, CSF1R, CTLA4, CTNNA1, CTNNB1, CXCL12, DCC, DNMT1, EGFR, ELF5, ENG, EPCAM, ERBB2, ERBB3, ERBB4, ERCC4, ESR1, ESR2, ETFA, EZH2, FAN1, FANCA, FANCB, FANCC, FANCD2, FANCE, FANCF, FANCG, FANCI, FANCL, FANCM, FAT1, FGF2, FGFR1, FGFR2, FGFR3, FH, FOXA1, FOXA2, GALNT12, GATA3, GREM1, HDAC1, HERC1, HIF1A, HLA-A, HLA-B, HLA-C, HLA-E, HLA-F, HLA-G, HNF1A, HOXB13, HPSE, HRAS, IDH1, IDH2, IDO1, IFNG, IGF1R, IL6, ITGAV, JAK1, JAK2, JAK3, KIT, KRAS, MAP2K1, MAP2K4, MAP3K1, MAP3K6, MAPK1, MAPK3, MAX, MEN1, MET, MKI67, MLH1, MLH3, MRE11, MSH2, MSH3, MSH6, MSR1, MUC1, MUTYH, MYC, NANOG, NBN, NCOR2, NF1, NF2, NOTCH1, NOTCH3, NRAS, NTHL1, PALB2, PALLD, PAX2, PDCD1, PDGFRA, PDGFRB, PIK3CA, PIK3CG, PMS1, PMS2, POLD1, POLE, POU5F1, PPM1D, PROM1, PRSS1, PTEN, RAC1, RAD50, RAD51B, RAD51C, RAD51D, RB1, RET, RINT1, RNASEL, RNF43, ROS1, RPS20, RUNX1, RUNX2, RUNX3, SCRIB, SDHA, SDHAF2, SDHB, SDHC, SDHD, SEPTIN9, SLX4, SMAD2, SMAD4, SNAI1, SNAI2, SOX2, SPINK1, SRC, STAT3, STK11, TAP1, TAP2, TBX3, TGFB1, TGFBR2, TMEM127, TNFSF11, TP53, TRRAP, TSC1, TSC2, TWIST1, TWIST2, TYK2, UBE2T, VEGFA, VHL, VIM, WNT1, WT1, XBP1, ZEB1, ZEB2
Column: EMMM-12-e11908-s001.docx-0-Genes
Caption: the time point of blood sample collection. More detailed information is available the in **Appendix Supplementary Methods**  Appendix  Click here for additional data file

Paper: PMC7507517
